Source: Rummagene, which extracts columns of genes from supplementary tables. Genes are given as human symbols even where the study used another organism, and not in the table's order.

Genes (1084): SSH1 TTC38 FGFBP2 AP5B1 ETV6 ODC1 GRAMD4 PDZD8 H2AC17 YRDC RGCC CXCR4 IL15 MANEA MVB12B MT2A PLEKHG7 PTPN12 OASL SLC49A4 AREG GTPBP2 NCR1 EXOSC9 MYCT1 LTBP1 TRIP11 TMEM140 DSP FAM43A RNF144B MPIG6B MVP SLC16A6 FAM111A BMPR2 C2orf66 NR4A2 ZC3HAV1 PSMB8 KIR2DS3 MT1G ATP2B1 THBS1 IER3 ZNFX1 APOBEC3B LAMP3 CD244 PDLIM1 CD2AP CPSF2 ANXA2R JUN SLC5A6 IDO1 TUBB1 CSF1 DNAJB1 KIR3DL2 CPEB2 APOBEC3A STAMBPL1 CCL1 OR52H1 RIN2 MAP2K6 ECE1 CRISPLD2 HNRNPLL PHF12 NMUR1 H2AC25 ABTB2 SH2D1B CASP7 SLC35A5 KIR2DS1 IVNS1ABP DNAJC13 APOL6 CHMP5 GCSAM IL2RB MYCBP2 EGR2 GPR155 ZNF394 HGF JUP BCL2L11 ETF1 STAP1 MSL3 APMAP ALPK1 ADRB2 RGPD5 SLAMF6 GBP3 HAVCR2 IL15RA TNFRSF21 ATP10A C5AR1 STIMATE-MUSTN1 TRAFD1 IGSF6 CASP4 TSPYL2 TAP2 SLC27A3 ADGRE2 KLRC1 LPIN2 IGFBP7 OAS2 IRAK3 IL2RA VCPIP1 SLC25A33 DGLUCY CENPC TNFSF10 NCEH1 SFPQ ATG4C CGAS PSMA3 EIF2AK2 OSER1 PIM1 NMI MLKL SLC2A14 MASTL LONRF3 TCEANC2 ARRB1 XYLT1 USP36 KDM6B ZFP36L2 TBC1D9 LDLR KLRC4 PRUNE1 PIK3IP1 H2BC12 LYSMD2 SEC23IP H2AC4 RIPK3 CCL20 PI4K2A TNFAIP3 NINJ1 SLFN14 REL MT1A SH3BGRL2 PARP12 TDRD7 TAMALIN NUP205 CAVIN2 PSME2 USP15 C4orf33 BST2 ETNK1 SNX18 G0S2 NFKBID HELB NID1 IFI16 H1-2 YEATS2 SP100 SPTLC2 FCGR3A TNS3 MAP3K8 NT5C2 CHST2 PROK2 RHOU FGR HPSE GIMAP8 XRN1 H2AC21 FAS CNP PRKD2 MYOF CD200R1 GCA CYP2S1 EPSTI1 BTG2 TGFBR3 NEXN PLIN2 DDX60 EHD4 GPR15 ZNF366 KIAA1958 NUP62 YPEL5 CYRIA MT1HL1 ASAH1 ATP1B3 DNM3 FPR3 TLR7 LAP3 MAFB GK GZMB H3C12 UBA7 GAS7 ANKFY1 RPS6KA1 TRIM56 MS4A4E TNFRSF1A ADGRE3 CEMIP2 PARP14 PATL1 LILRB1 POGLUT3 RNF213 SNX9 GCNT1 DUSP10 NDUFA9 ADNP2 PIM2 RBMS2 TRIM21 CD163 HELZ2 CSF2RA RSAD2 CHST12 CYP1B1 RNF19B USP42 TRMT1L GALNT3 C2CD5 GPR171 ZCCHC2 ARRDC3 PNPT1 DENND6A B4GALT1 LMO2 COLGALT1 ISG20 GPCPD1 PLXND1 ARHGAP25 ARRDC2 TRIM38 CEP78 TMX1 EAF1 CXorf65 IL1B SLC25A28 WASHC4 CTAGE15 MIDN LGALS9 CCR1 PIGA PNP GIMAP1-GIMAP5 ADGRG3 XCL2 SETX SIGLEC1 DEFB1 NUDT19 DDIT3 KLHL15 IRF7 IRF9 CMTR1 CST7 SAT1 CLEC4E IFI27 TRIM34 SOX4 ZBTB18 CYSLTR1 RGL1 ATP6V1D MED11 P2RX1 PCGF5 PHF11 FBXO33 EMP1 HMOX1 YPEL2 KIR3DL3 PXK CHKA LGALS9B TOB1 TNFSF4 LPCAT1 TCAF2 ISG15 MOSPD2 REC8 MAP2K3 RAB10 DUSP4 TTC39B TMEM268 APOBEC3F RIF1 CORO1C SHFL SLC11A1 SNX30 H4C15 DTHD1 KRCC1 ATG14 CCL2 UAP1 NFKBIA HSPA1B SOS1 RAB27B H3C7 SLA2 KCNA3 MS4A4A MID1IP1 GNG5B CES1 FIG4 SPTSSB C1GALT1C1 PARP9 RGS2 LNPEP APOL2 NOCT ZBTB1 BARD1 MTHFD2 JUNB PLAUR H1-4 IKZF5 SYAP1 SLC30A1 CNDP2 STAC3 ELMO2 IFITM1 DCAF12 DAPK1 OAS1 IRS2 FCHO2 NAPA AZI2 FAM8A1 GOLIM4 MARCKS SRGAP2 PRKAR2A ENPP2 IRS1 GPR132 FCRL6 SELP H3C4 METTL13 CD44 GALM SLC2A3 DOCK5 DDO IFIT5 GPD2 RBCK1 IER5 TMEM229B MAPKAPK2 KIR2DL5B GIMAP4 CXCL2 H2BC5 SPATS2L POLR1F RTCB KIR2DL3 PSMA2 CEP95 KPNB1 ERMN ST3GAL5 TYMP HEG1 IPCEF1 SLC22A16 ENG S1PR5 SETD7 ZNG1A NR1D2 SLFN11 MNDA C21orf91 H2AC15 LPCAT2 NHSL1 PTTG2 H3C1 ST8SIA4 NUB1 DTX3L LGALSL KIR3DS1 MCOLN1 TIFA GNB4 CALU ENC1 ACOT9 IFITM2 CASP10 KLRC3 HIP1 SERPING1 SIGLEC10 CD164 B3GNT5 TLR10 DDIT4 IRF2 ARFIP1 CNIH4 METTL4 GPATCH11 SLC25A36 MYO1F CXCL10 TREM1 IFIH1 CTSW BLZF1 HSPA1L MRPL17 SLC2A12 PEA15 GNA15 SP140L TNFSF13B NOD1 ITIH4 ETV7 KCTD15 SYNE2 ARHGAP17 CCR6 GZMA N4BP1 CASP1 ELL2 C1GALT1 SSB CAPN2 COPB2 RUMY4 GART S100Z C3AR1 HESX1 ANO5 MMRN1 RIPK1 SERTAD2 NUP43 THUMPD2 LGALS3 RRAS ATP10D SMN1 RAB30 MT1H PRPS2 RIGI IRF1 ZNF175 PRLR NHLRC3 FBXO6 CX3CR1 IL3RA RAB32 SEC16A GPR183 BBS7 DDX60L PIK3AP1 ABI3 METRNL SAMD4A TNFAIP6 CMPK2 ZNF404 TRIM14 HLA-DOB P2RY12 PSMB9 FAR2 RAD9A BTLA DOCK8 LY6E CCR2 TRANK1 ADAR MAPK6 IDI1 TAP1 NCAM1 BTN3A2 TOP1 APOBEC3G TMEM123 ITPR1 RFLNB GZMH SAMHD1 PDGFRL MICB KLRF1 HRH2 LMNB1 NADK ITPRIP MYD88 ODF2L PML POLR3E PRAM1 STX7 LY6G5B DGAT2 IRF2BP2 GLTP TENT4A THBD LGALS1 CASS4 NFIL3 TNK2 RLF SMPDL3A PLSCR1 TANK GRAMD1B DIP2B CCR7 RUMY3 CLEC4D NBN TMEM106A PER1 USP12 GBP2 CTSL SELENOK ZC3H12A GCH1 VASP CLEC6A PMAIP1 KANSL2 GZF1 CISH BRIP1 TARP DDX21 CXCL8 TENT5A AMPD2 TMEM71 SERPINB9 TGFBR1 CARD16 MKNK2 FURIN IFIT3 GPR180 FMR1 ZNG1B SLC1A5 DYNLT1 TIA1 GPR34 ETV3 MYLIP FOSL2 CHSY1 SDE2 TIPIN ICOSLG GCNT2 NCF1 ITGAX HIF1A RRP12 PARP11 JOSD1 EPHB2 TNFRSF1B JMJD6 SCML1 HSH2D FRMD3 MTCL3 RCBTB2 UBE2L6 PHACTR2 MCEMP1 CXCL11 STAT1 GBP5 USP18 NLK SIK1 SPATA6 KLHDC7B RAB3GAP1 GBP7 DBF4 SLFN12 HBEGF CALHM6 OR56B1 ZNF317 CLEC5A EIF2AK3 SEC24D ATF3 VEGFA SRGAP2B KIR3DL1 KIR2DS4 ZNF331 SLC18B1 RPAP3 KIR2DS2 SIPA1L2 VNN1 MYL9 FCGR1A ITSN1 RSRC2 PIWIL4 YES1 MOAP1 GLUL MAML2 TNFSF9 SERTAD1 GAS2L3 GNG5 TNFSF18 NCR3LG1 RAB3D OLR1 CUL1 KLF5 DUSP5 AFF1 FCER1A PREX1 CPEB3 NFE2L3 FCAR MEF2D ANKRD22 FOSB EFR3A CCR4 STON2 JAML IL1RN IL6 PPP1R10 PIK3R4 FKBP15 UTP6 MOB3C GBP1 SAT2 RUMY2 MAF GPBP1 H2AC8 ITGB3 SLC43A2 DMXL1 TP53INP1 CTPS1 RNMT EGR1 CBR1 ZNF326 SEPTIN4 SCML4 UNC93B1 RHBDD2 TRIM69 SC5D CD83 HERC6 ZNRF2 PSMA4 GMPR CDR2 AVPI1 UBE2D1 P2RY13 IFI6 DAPP1 LRRC25 TCF4 NCBP2AS2 MFSD2A HEMGN MX2 MCMBP NDUFAF5 PGAP1 KLF7 RNF141 RGPD6 MSR1 NDUFAF1 XCL1 DCAF7 CPPED1 ZFYVE26 LIPN NR4A3 MS4A2 CD1D ZBTB10 IRF4 PIK3R1 SGK1 JMY NUDCD1 SP110 ARL5B FBXO32 CEP162 TMEM255A IL13RA1 SYNJ1 RASGEF1B MYBL1 BTN3A3 CD1C KLRC2 RBM11 KDM3A POLH CLEC1B AMBRA1 NDC80 PABIR3 RELL1 HAPLN3 BCL6 UBQLNL BLNK BAG1 DENND2D TMEM62 TLR2 NR4A1 IDH2 ETS2 IFIT1 LRATD2 LACTB TRIM25 DYSF BAZ1A TRIM26 OTULINL ATP13A1 ZNF26 RGS1 PTGS2 SBDS CD40 GNPTAB RASSF2 IFNGR1 MXD4 MX1 PID1 ZBP1 WDFY1 ULK2 ARRDC4 CCNT1 WARS1 KLF10 ZFP36 SIDT1 CSF1R HIVEP2 SUPV3L1 ZNF805 WHAMM MORC3 FAXDC2 HSPA1A GIMAP6 XIAP MICAL2 HDX ATG16L1 SMAD3 H2BC15 CCL7 OAS3 CCL8 SP140 IFI35 TMEM88 ZNG1E TCL1A CYBRD1 MCOLN2 P2RX7 NABP1 USP25 NLRC5 STX17 CLMN GABARAPL1 PDGFD NEK7 AKAP8 MAP3K3 PPP2R2A MERTK PTGER4 SLFN12L PI4K2B MAK NRIP1 ZNG1F PLK3 CLK1 ERAP2 PHLDA1 SSTR3 KLRD1 ZNF684 CCNH NKG7 GOLPH3L OR2W3 HES1 HERPUD1 UBALD2 GPR141 SLFN5 PPIF SAMD9L HSPA5 STOM APOL3 SQOR ZDHHC7 S1PR3 KLF9 ZBTB21 PPFIBP1 AKR1C3 KIR2DL1 AP2A1 SMCHD1 RBM43 CEACAM1 CASP5 SLC20A1 DHX58 P2RY14 CXCL16 SNX20 CTAGE6 FPR2 STX11 PLOD1 AIM2 PPM1K PTGDR TLE3 KIAA0040 IFI44L LGALS9C JAK2 TMEM150B EIF1AD HERC5 AXL SLC2A1 ZNF107 KLRB1 GNLY RGPD8 CSGALNACT2 OGFR ABCD1 ADGRG1 ID2 RUMY1 GADD45A KLF3 SPRY1 GIMAP2 PDK4 SNAI1 PECAM1 ILKAP DNAJA1 PANX1 CARD6 GNA12 TOR1B LRIF1 MXI1 FMNL2 TLR3 OR52K2 XAF1 STAT2 SECTM1 GANC CHD7 DRAP1 NDEL1 PRKAR2B CD93 CD38 HSF2 RNF125 TIPARP RASGRP3 TASL SIGLEC7 ZBTB16 TIPE2 CD300LB TFEC GIMAP7 BUB1 BMF FGD2 FFAR2 OSBPL1A H4C8 ARHGEF3 TFRC ABCG1 MTSS1 TTC21A TRIM5 C14orf119 NFKBIE DNMBP ICAM1 QNG1 SCIMP OR52N4 ZNF618 RTP4 SLC38A5 SKIL BHLHE40 TM6SF1 KIR2DL2 INSIG1 CD274 SAMD9 LILRA5 KMO PAPSS2 NAGK SLC7A5 TMEM60 RNASEL SCARB2 IFIT2 TIMP1 SNTB1 ATP6V0B PLXNB2 BCL2L14 DUSP2 PARP10 FGL2 MEFV WSB1 LRRN3 ZFHX3 NOP58 GBP4 PHACTR4 DENND3 SNX6 MOV10 UBE2S IFITM3 SLC7A11 ADGRG5 ENDOD1 BLVRA ATG9A CD69 EXT1 CYP2J2 PLK2 GRPEL1 RBM38 BCAS2 IL4I1 ACSL1 TAGAP IFI44 CDA CD160 MT1B FLT3 ADPRH APOL1 SMAD7 LILRB4 BRCA2 RNF103 PARP4 ZNF844 GTPBP1 SGMS2 ZFP36L1 IL1A SEC14L2 MS4A6A LGALS3BP LAX1 TRAM2 SNRPA1 NT5C3A EFHD2 RSBN1L CLIC2 SLC31A2 CLIC4
Column: mmc2.xlsx-TableS3-Gene

Genes (257): LPCAT3 CDA PLCB1 SIRPD ACAA2 CLEC4A PIK3R6 ZNF551 RASGRP3 PATJ MGLL PPP1R10 PTPN12 ZNF107 PIK3CA SH2D3C WDR75 CD22 VSIR TRAPPC1 PKHD1L1 LGALS3BP NHSL2 NAGA SEPSECS SLC9A7 COL19A1 KLHL14 TRIQK CCL5 TAS2R60 ACRBP GAB3 TSPAN2 SPATA6 SLC38A1 DDHD1 PRKCE ENTPD4 HGF DIPK1A DENND5B ACP3 STRBP FCHO2 RAB30 P2RX5 EGF SIGLEC7 PIK3C2B LTA4H GASK1B VMP1 SNRPA1 NSD3 GGNBP2 PCDH9 TBXAS1 DGKG RAPGEF5 CPVL PPM1L RICTOR REPS2 PAK1 SMCHD1 ALOX12 DOK2 CCDC141 TNFRSF13C OCLN FRAT1 SLC4A10 ADAT2 DNMT3A TARP KHDRBS2 FGD6 SULF2 AIM2 GOLGA8B CD72 UGGT2 TSPAN13 CORO1C RCBTB2 NAA25 HIP1R TMEM208 N4BP2 UGT8 ZNF507 HLA-DOB BRD7 HSBP1 ARHGAP15 STOM MAN1A1 CXCR6 ZNF318 FAM13A RAB3D S100A11 BCL7A WDR43 PRDX3 SCRN1 ARHGAP18 MYL9 FUBP1 GNL3 UHRF2 SP100 SUSD4 ALDH2 NIBAN3 ANO6 SASH1 TUT4 FOXP1 CHST15 EVI2A CYP27A1 SIGLEC10 MPL TPM4 PTPRJ MSI2 CRTC3 CALHM2 ZC2HC1A KCNE3 MICAL3 SATB1 ZNF608 CD58 SPTSSA ILK GP6 ARID5B BRWD1 TRMO GET3 FGR ICOSLG SECISBP2 ADRB2 PLEKHG1 CAMK2D FSTL1 TTC7B SLC38A11 ARHGAP21 AFF3 TARDBP GNG7 GUCY1B1 RTN3 CAMK2N1 SNAP23 HAL KCNQ5 NUGGC SCIMP HNMT TLR5 MLLT3 SLC31A1 MYL6 NOP10 PDK1 IL10RB FKBP15 PRUNE1 PRR11 ZNF43 HK3 ALDH1A1 CD300LB S100A4 CD244 MYADM ABCG1 C19orf38 ZNF26 OR2A7 LEPR ARHGAP26 PICALM CFP NCOA4 PDE3A S100Z ABCB4 ST14 FRMD4B MS4A6A NCKAP1 CYBRD1 PECAM1 PRAM1 ANXA1 H4C15 CLK4 MDM4 PDE12 LST1 PRP4K U2AF1 GOLGA8A GABARAP CD300LF ITPR1 ADARB1 LIMS1 FLT3 CYLD CPD TTYH2 SP140L SLC46A2 CD1D CNKSR2 IMPA2 NFE2 VPREB3 RALGPS2 RASGRP4 EBF1 CPPED1 FUCA1 ADGRE3 C5AR2 PDK4 CD19 PAX5 EIF2AK3 MICU1 TIMD4 RAP2A CAT TBC1D8 GPX1 DPY19L1 P2RY13 CPED1 CST3 CEP95 PLOD1 CPT1A RASA2 CD300A DIP2B DTX4 KIAA0513 PTPRK ITGB1
Column: mmc2.xlsx-TableS5-Gene

Genes (23): DUSP10 NR4A2 GPR171 MNDA TLE3 CHKA NEK7 MAF BBS7 BCL6 C5AR1 RPAP3 IL2RA GIMAP1-GIMAP5 EIF2AK3 TAMALIN FOSL2 CXCR4 ILKAP C2CD5 IRF2BP2 MAPKAPK2 GZF1
Column: mmc2.xlsx-TableS6-Gene

Genes (79): ENO2 CSF3R C19orf38 ICAM3 MPEG1 AIF1 PPT1 CR1 ACP3 RNASE6 SIRPD ITGA1 FGF9 SNAPC1 P4HA1 FCN1 SCIMP RNF19A HK3 CCL22 CD4 PAK1 DOP1B S100A9 SCPEP1 PRKCB TREML2 MEGF9 KDM1B NAIP TLR5 SULT1B1 KDM5B ALDH2 CRISPLD2 TMEM154 FGL2 RNF125 LYZ GRK6 BST1 BIN2 CD163 RASGRP4 LRRK2 MS4A6A TIFA IL27RA SYK MNDA ADA2 AHNAK CXCR6 TLR8 GASK1B CD33 SPP1 RAB3D GLT1D1 FCGR1A SIRPB1 LST1 NAAA CD101 CLEC7A PEPD CCR2 SEMA7A TGFBI HRH2 SYNE3 LY86 NAGA CPPED1 ALOX5 COMMD9 SLC7A11 CCL20 PLBD1
Column: mmc2.xlsx-TableS7-Gene

Paper: PMC6945282
